Paper: PMC7351614 (part 2 of 3)
Gene lists read by software from the paper's tables and supplementary files (Rummagene). Names were converted to human gene symbols, whatever the organism studied; row order is not kept.

Column: NIHMS1592411-supplement-1592411_SuppTable5.xlsx-Ext_Data_Fig_9h_-2-Unnamed_2
Genes (2094): THOC3 EIF3E POLR2H ABCF2 FLNB TRA2A YEATS4 SRPRA EIF3A GOLM1 PLEC PAFAH1B2 NXF1 NDC80 COPZ1 MTCH1 NUP188 PRMT1 EXOC8 EIF3C AGK C3 UPF2 HSPA1B ACYP1 MACROH2A2 CDKN2A EIF3B MRPS27 AAMP RAP1GDS1 NASP SLC16A1 GSR EEA1 STX16 DDX41 GPHN ERP29 PPAT TRMT5 CWF19L1 COX4I1 EIF4A3 SSR4 PKM STK26 SFXN1 TUFM SRP14 CAMK2D RPL7 KIF2A CISD2 SLC7A5 ATP2A2 PPP2R5E PGLS SMARCA4 APMAP TPX2 MANF CTSA RTRAF MTDH PSMB1 DIABLO GINS4 NSUN2 RPN1 FBLL1 SNCA PSMC1 MDH2 ZNF326 MIF SNRNP70 TTC38 FLOT1 PPIL1 RAP1A PAICS ZMPSTE24 HELLS NRBP1 RPS8 BROX GTPBP1 COMMD2 USP14 RPL38 LARS1 EXOSC4 CCT4 ATP6V1C1 USO1 TBC1D15 LIG1 SNRPD1 CC2D1A NVL PDIA3 SORD GAR1 MT-ATP6 CIAO2B MAT2A RPL30 PSMD14 PGAM5 NUP54 CTH FKBP5 HMBS TMEM33 DDX1 NEK9 DBI SNRPD2 RPS19BP1 RPL27A ACLY PGM3 PSMD11 ANXA5 LACTB2 UTP6 PNO1 DNM1L HAT1 PCMT1 PSMA3 SEC61A1 CRK ANP32A GLUD1 BSG H1-2 DDX27 UTP4 EIF3M PNPT1 ISY1 LANCL1 DEK UQCRC2 LSM2 CKMT1B CAT RBM10 RAD23B HSDL2 MPI RARS1 IARS1 SDHA UGP2 ARF3 TPI1 KDM1A NENF NRDC HSD17B11 SCAMP2 CSNK1D GMDS TBL3 INA ACOT7 AFDN RINT1 FUBP3 PHC2 PPP1CC MRPS31 SH3GL1 XPO1 SRSF3 AP1B1 UBA1 TRMT112 AAR2 EIF4H MRPL1 GPR107 HLA-C GHITM RACK1 RUVBL1 ATP5PO ACOT1 TSFM DBR1 EIF3D NDUFS7 DNM2 SYNCRIP PDXK CORO1C RPL31 RPS10 XPO5 SARNP SUN1 DCTN4 UBTF DPYSL2 DNAJC19 CNDP2 PAK4 TFCP2 POP1 NUP88 MYL6 CALU SAP18 AP2B1 H2BC21 MRPL40 TIMM44 STX12 EXOC7 SRSF11 PLRG1 DHX15 WDR77 PPIL3 CORO7 MRPS26 MED20 THEM6 CRKL APIP MAPK1 AKR1A1 SNRNP200 NDUFV1 EIF3J STAT1 PABPC4 NELFA ARPC3 ACAT2 SMNDC1 UPF1 GK BDH2 NUMA1 MOCS2 RAB5C SUPT5H LRRC47 RAB35 NDUFA10 DYNC1I2 MRE11 TIAL1 HNRNPH1 UBE2M CCDC47 ME2 RAB14 SF3A1 C1QBP CRYZ ST13 UFC1 ATP5F1A CCDC6 PSMD9 LMNB1 IDH2 CUL3 NOL7 SEC22B CFAP20 DFFA TPM1 FXR2 NMT1 AURKA MIA3 FBXO22 PRKCI USP11 NOMO2 NEMF MLEC FSCN1 DHRS7 HDHD5 DDX50 FTSJ3 RPL18A VTN ATP5ME PRPF31 SNW1 HLTF FAM120A RSF1 IMPDH2 MOV10 SLC25A3 RSL1D1 BRD2 ZC3HAV1 NOB1 POLR1C PITPNA GORASP2 RPP25L AIMP1 TMX3 AKAP8L PTRHD1 HM13 MRPL54 NDUFC2 GATAD2B KIF4A SFSWAP SDHB ATXN2L MDN1 EMD ZNF207 EDC4 RTN4 LBR REEP5 TKFC GMNN RALA ERGIC1 SEC23IP SIN3A EEF2 CNIH4 COX6B1 SCPEP1 PA2G4 RAD21 RPL36 SBNO1 PDLIM5 NAMPT NHLRC2 MYH10 RCN1 RCC1 LMNB2 ARIH1 HNRNPDL HARS1 KTN1 CTNNA1 KPNA4 PSMG1 CDK1 HSPB1 DCTN1 TRIP13 MEPCE PPIB SDAD1 SAFB TOMM70 SUMO2 PSAP C1orf35 ANXA1 RBBP4 PDCD4 TRMT1 SERF2 TSC22D3 EHD4 EXOSC2 CASP6 LAMTOR3 LTA4H GLUL UQCRB TMEM109 PTGES2 TXNRD1 RAP2A UCK2 NSDHL CSE1L GPS1 EDF1 WDR6 CCT2 GPI IPO9 UBE2L3 RBM34 DIMT1 HSPA5 POLR3A RPS9 XAB2 GMPPA THOP1 GFM1 ELP1 INTS13 XPO7 RTCB ANXA6 SUMO3 CNN3 MED16 MRPL9 PYCR1 SSR3 CAPZB EMC2 ATP6V0D1 CSTF3 RALY HDAC2 YTHDF3 EEF1G GSTO1 TPM3 XRCC6 CBS SMARCD1 MCCC2 UBAP2L ALDH1B1 TPT1 SSBP1 AARS1 UBE2D3 PSMC6 ALDH16A1 PSMC2 BAG3 COPB2 GFPT1 RFC1 SBDS TP53RK DYNC1LI1 EIF5 SMPD4 TIGAR FKBP1A UBE2E2 CAPN1 SF3B2 DDX6 UBR4 GCLM SMC2 HSP90AB1 COPE KPNA6 USP9X DDOST HTATSF1 DDX47 SAMHD1 NUCKS1 SPART CALM3 STAU1 UAP1 PLK1 UCHL5 CFL1 AP2A2 RPA1 HADH POLE3 NUP205 GNPDA1 GSS PDCL3 RPS3 TST RRP12 SNRNP40 CDC5L SH3GLB1 WDR74 ARPC5 ALDH18A1 DPF2 HNRNPD POP7 SMC3 SMC5 PPID ZCCHC17 NCAPG FEN1 DUSP3 SND1 RAN ANXA11 WDR18 ATP6V0C TPP2 THOC6 PRIM1 EDC3 HDHD2 NCKAP1 EP300 XRCC5 DNAJC10 MRPS18B TOR1AIP2 RAB1A HNRNPLL SHMT2 SAE1 MRI1 TFRC CRLF3 DDX5 ALDOA UBA2 PRRC2A LARS2 TERF2IP ARMC6 VPS33B BRIX1 YWHAB COMMD8 EMC1 VPS4A SLC3A2 TBCD NNT CHTF18 SPECC1 H1-3 TP53 IPO11 TRAP1 ESD NDUFA7 NAA10 ITIH2 GSTM3 LIG3 SNRPF CKB RPS15A PSMG4 OTUB1 ILF3 MRPL44 KPNA2 OLA1 CCT7 FBL NPM1 DTD1 EBNA1BP2 PTER IPO8 PELO DENR KHDRBS3 PRPF4 PNPO TRA2B GYG1 PPP1R12A CLPP RNF2 TMED10 PITHD1 BTF3 PURA SRP72 TBCB TIMM13 MIX23 MGST2 HSPA4L HSPA8 CHORDC1 RAB10 BLMH ZC3H14 VIM GANAB BAK1 PDHA1 POLR2E POLR2L NAA25 GOT1 GMFB NOC4L CAST PRRC1 RPA3 CDC73 CCDC25 DDX39B CCAR1 NUCB2 MRPL4 HACD3 MCM5 ATP1A1 PHF5A MRPL49 CAPZA2 PSMD2 PNN RPS19 L2HGDH PPIE PFKL RPL39 MYG1 GLMN MOB1B TBL1XR1 PPIL4 UCHL1 LIN28B TTC4 PPIA ZC3HC1 CDK5RAP3 UPF3B U2AF1 UFD1 H2AX METAP2 MRPS16 TOP1 NFYB RANBP2 DCUN1D1 CDV3 SOAT1 PSMA5 MT-ND2 PSMA1 DDX46 PFDN6 YWHAH OGDHL RPL10A MRPS7 ATP6V1B2 EMC3 RPS11 USP10 PIP4K2C UBR7 RRP8 SF1 AP1G1 AK1 SRSF5 ADNP MRPS5 STT3A PRTFDC1 PAFAH1B1 RPL15 NARS1 HNRNPL SMN1 G3BP2 TRAFD1 SRRT RAB21 ERCC6L GABPA U2SURP CKAP4 VAT1 ACTR1B BAX CALR TPD52L2 CWC15 HNRNPA1 RSU1 PSMD4 PFDN4 NDUFS4 LAP3 FXR1 ELAVL1 ATAD1 RRAGC HNRNPR NAPA RPS24 MTHFD1L HMGN5 TWF1 PYGL DDX3X MSI2 SUPT6H DHX36 PTPA SLC27A4 IDE NDUFA6 GMPS SERPINH1 IPO4 ADAR MRPL39 CD81 PFN1 FASTKD4 DHX9 PAPOLA ATP5F1B EIF2B1 MCM2 PPWD1 EMC7 KIFC1 GNG5 MRTO4 FLOT2 ETFA MT-ND4 SART3 EIF5A RPL35A ATP5IF1 PRPS2 CKAP5 TACC3 NAXE TMEM43 SPR GSTK1 SMARCC1 COPS6 TRAPPC3 UBXN1 COX7A2 NOL11 GATD3 RBBP7 ILF2 CTNNBL1 PFDN5 CLIC1 NDUFS2 COPG2 IBA57 GPATCH4 POLR1E GGPS1 TAGLN2 THOC1 CAPRIN1 BORCS7 RAD50 RRM1 VDAC1 SLC25A5 H2AZ2 IGF2BP2 ATRX EIF2D NUP85 NDUFB11 SAMM50 EPB41L3 RPL5 UBE2S PTCD3 MAPRE1 PNKP SRSF6 GBF1 RBM26 HYOU1 SRSF9 GPX1 PMM2 ORC4 TIMM23B DNAJC3 GCN1 RPL12 RBM42 MAP4K4 TPRKB RPL4 RAB9A PPA1 SPCS2 EIF1 WDR75 FDPS HBA2 UBA52 TSLIG3B COA7 PIN4 GGCT CDK4 PPP2R1A EED NCAPG2 EIF2B3 SRRM2 AFP TMEM165 IGF2BP1 RPA2 BAG6 IRGQ PCBP1 SPC25 RAB13 DHX29 TOMM40 DYNLL1 PMPCA HMGCS1 INPP5B PPP2R5D EPB41 CDC37 DTYMK TPR HMGB2 RIOK2 FUS RUVBL2 HSP90B1 LRRC40 COPS4 HACL1 RPSA HSPE1 FKBP8 NUP93 TTC1 PPA2 HK2 NAT10 WASHC2C SUDS3 SUZ12 PREPL SNX17 TXN PEA15 DAP3 UTP15 SNRPB2 ISG20L2 MTHFD1 RO60 FAU FHOD1 NUDT21 GNB1L SRP68 DHFR PTGES3 HAGH MTARC1 H3-4 NOL8 RRP1B ELOC NANS PPP4R3B MDH1 GTF2B RBM14 FAF1 VCL ATP5MG PDLIM1 DIAPH1 H1-0 DCUN1D5 SUPV3L1 HNRNPH3 PSMD7 WDHD1 TMEM263 FBXO5 SF3B3 KYAT3 UGDH UTP18 VPS35 MTCH2 DKC1 TARDBP TCERG1 VBP1 NHP2 NAE1 ARFIP2 PRKAG1 EIF2S2 MCTS1 PRDX1 TTLL12 HMGN1 AKR7A2 ACO2 POLR1A RBM17 XRN2 EPRS1 DR1 RRP1 NDUFB10 AP3B1 CBX5 RPL10 GLOD4 NSA2 SYNJ2BP RPS27L IWS1 ARL6IP5 NOC2L SEPTIN6 ACTN1 MRPL11 SNX27 TIMM50 SLC38A2 CUTA SEC61B YWHAQ CUL2 CNOT1 RPL37 EIF3H PGAM1 CA8 UQCRC1 DAD1 PRRC2C DOCK7 CBX3 CETN2 TAMM41 RBM12 CARHSP1 PABPC1 MTREX TSR1 EML4 ORC3 VPS29 FH PPP3R1 NAP1L4 PSPC1 POLR2B NDUFA11 EIF4B ATP5F1D GOPC NUDT5 CHAF1A PPP1R8 ARL8A TAB1 ERI3 RCC2 MRPL13 PPIF DRG1 PWP1 UHRF1 ABCE1 KARS1 CGGBP1 TMA7 RANBP3 HDGFL2 ABCD3 NAA50 ACTN4 XPNPEP3 ATP2B4 SF3A3 YME1L1 MAP1B QRICH1 PHB1 BLVRB DDX17 GRB2 STXBP3 CDK2 BRCC3 HNRNPF SMARCB1 ASNS SRPRB LZTFL1 NAP1L1 C11orf58 IST1 RPL22 RRAS2 NEK7 HPF1 DHX8 CARM1 YKT6 EIF3K MRPS35 SAR1A PSMF1 CD59 EZR TFG CKAP2 HSD17B4 G6PD RBM5 GMPPB YTHDF2 EIF5B RPLP0 LRRC59 PCK2 GID8 DARS1 PHGDH CCT5 DLAT RGS10 SACM1L SLC1A5 TOMM22 ARHGDIA AP3M1 COX5A FRG1 MOB4 IMMT LMAN1 DDI2 AK2 RTN1 SLC25A10 NXN SH3BGRL NDUFS1 RAB4A SKP1 VAPB HGS LPCAT1 CPSF7 TLN1 PCNA MESD FKBP10 RPRD1A PCNP MVB12A STT3B IVD REPS1 MAT2B NSF HSPA4 PRKAR1A STMN1 NOLC1 RNMT NHERF1 ACADM GFUS HP1BP3 FLNA GNA14 ATXN7L3B ARPC4 CLTC AKAP8 ARFIP1 BZW1 C9orf78 CHLSN SUCLG2 PARP2 DRAP1 WDR1 LRRFIP1 RNH1 PRPF6 RFC4 EXOC6B RAB23 SMARCE1 CAD TSN SEPTIN11 RBM22 CDC45 RAE1 NME1 RPS25 PSMC5 OXCT1 SAAL1 A2M XPOT LAMP2 MRPL23 DIPK2A MTAP SEC13 KIF5B GRPEL1 MDC1 NUP155 RPS5 IQGAP1 PSME1 MT-CO2 HNRNPC FIP1L1 NEFM ETF1 GAPDH LARP1 CSTF2 SRPK1 PSMB5 EIF4A1 ITGB1 CYCS NOP58 CMAS LRPAP1 CNOT10 RPL3 CUL5 UFL1 CTNND1 TMEM65 SMC1A PMPCB IDH3B HSP90AA1 BCLAF1 USP5 TMED1 SCFD1 USP7 CHTOP ZC3H18 PTK7 DDX21 RRM2 TUBG1 BCAP31 SF3A2 NLN SRSF1 MAP2K3 MICOS13 SNF8 CIRBP HDDC2 PSMD6 SNAP29 ARL1 TATDN1 PDHB TXLNA LZIC SUCLG1 CYFIP2 WARS1 PGRMC2 TSNAX GPKOW SNX9 HEATR3 GTF2I PAK2 RPL26 PDIA6 NUB1 AIFM1 SF3B1 ZW10 COTL1 LLGL1 SCP2 SSR1 PSMA6 HMGN2 METAP1 XPO4 GOT2 RPL7L1 RPL6 HSD17B10 CNOT2 SEC63 PRPF40A RPL8 MAP4 CTBP1 RAB24 THRAP3 UBE2C SCAF4 YBX3 RPS23 CS RBM4 TM9SF2 ENAH MBOAT7 PFN2 ACAT1 RPS7 PRPF8 OCIAD1 PEX14 RPS3A TMEM115 PPM1B TFAM ACADVL MYDGF OGT CDK11A PPAN SUB1 SPIN1 CTR9 EPS15L1 TMX2 SNRPB EEF1B2 ADSL ARF5 DCTN3 CLTB GRSF1 HCFC1 STRAP SNX12 TIMCC PRKRA CTTN MPHOSPH6 SERBP1 SQSTM1 EEF1A1 AHSA1 ACIN1 MRPL10 RIDA ACOT13 CPSF6 SMARCA5 RNPEP PPP1R2 MYL12B DHCR7 IPO7 RPLP1 COLGALT1 ISYNA1 HNRNPUL2 CTPS2 TALDO1 ESYT1 CSDE1 IRS4 PRDX3 HADHA SKIC8 DHX30 TUBA1B PARP1 SSRP1 ALYREF PPP1CA PPP5C UGGT1 LAMP1 EXOSC6 ARL3 NUP133 NOP14 XRCC4 MRPL22 PEPD DDX18 DCXR CHD8 DDX23 BCL2L13 SMU1 CCT6A LSM1 DHRS4 PITPNB CYP51A1 ARF4 OGA MSH2 CLN5 COPS7B PCBD1 HSD17B12 GNL2 COASY CAPZA1 SNRPA COPG1 GNAI3 PFKM RPS6 PRKACA NUP37 GLYR1 SEPHS1 PTPN1 PGM1 POU2F1 DCTPP1 PDIA4 LCLAT1 HNRNPUL1 CTNNB1 NAA38 SIGMAR1 CACYBP HPRT1 RPS28 HDAC1 BCKDHA RAC1 LRPPRC POLR3F DERA SEPTIN7 P3H1 CPSF3 GLE1 PPM1F YWHAZ RPS6KA3 RWDD1 CSRP2 NBN YJU2 CAND1 FKBP3 RBM15 RPS2 ATXN10 NFYC CCDC12 POLR2G YBX1 DNAJA3 GTPBP4 ZWILCH HINT1 ATP5F1C TXNDC9 NIPSNAP3A HYPK DARS2 AKR1B1 ERGIC2 SOD2 OSBP BOLA2B ARPC2 PTPN11 PFDN2 POLA1 CSTB ELMOD2 MCM7 RPL23 HADHB MRPS9 FAM50A NUFIP2 AASDHPPT DCPH1 ABHD14B PDCD5 RPS14 FERMT2 PSME3 DDX19A ANXA7 HMGB1 VPS26A ADISSP MYH9 MRPL18 PICALM TBC1D13 TOX4 VAMP3 ETFB NCLN THUMPD1 MCM3 PSMC4 DNTTIP2 MAPKAPK2 SMCHD1 TMX1 RPP25 PGK1 DPP3 G3BP1 UBA3 EGLN1 SLC25A24 ACTR2 ACTL6A PLS3 YARS1 COA3 VPS53 TOMM34 CAPN2 ZC3H15 CYB5A CHAC2 STUB1 VDAC3 CNPY2 TUBB4B PRP4K RPL34 PPP1R14B RAB3GAP1 SUCLA2 TOMM20 NCAPD2 COIL QTRT1 LTF FUBP1 EXOSC3 IMPDH1 PDS5B PLPBP NUP50 RPS16 KRI1 CCAR2 MAK16 ECHDC1 NDUFA9 DYNLRB1 TXNRD2 NUDT1 TCEA1 EIF2S3 PHB2 EMG1 TMPO TRMT10C GTF3C5 DUT API5 BAG2 PHF6 PDCD2 MRPS17 UBA6 SUPT16H MMAB VRK1 VAPA STRN3 SARS2 MAP2K4 SRBD1 MRPL27 RPL24 GNAS P4HA1 HEBP2 TMOD3 RFC2 NIPSNAP2 MARCKS HNRNPM GNL1 MSH6 RPL7A SHMT1 EWSR1 MRPL2 PPP3CA EPB41L2 GLO1 POLD2 PC CHMP4A NCBP1 ENSA ATAD3A SRSF4 USF1 DLST PLS1 LYAR SFPQ ALDH7A1 DDX20 DNAJB1 CHRAC1 AGL POLD1 CNP CPNE3 PBDC1 PYGB EIF1AX ASF1A APEX1 TXNDC5 UQCR10 HDLBP GART SUGP2 IK PRPF19 RPL35 PTPN23 DCTN2 WASHC3 FAH PSMB3 NUP58 PPM1G POFUT1 AK3 PGD RPL32 RHOG TACO1 CCNB1 MRPL48 ASPH KPNB1 PPP2CB NT5DC1 CCDC124 RCN2 PUF60 NUP62 NONO MRPL12 DIS3 SEC24A ABCF1 NUP98 DDX42 PDCD11 MRPS2 HMOX2 GSTP1 AKAP12 ILKAP ORC6 PLCG1 RPS15 TCP1 RAB7A SRI CD9 NUDC P4HB TWF2 SYAP1 PSIP1 KIFBP RPS4X ATP5MC1 PSMB7 GCDH U2AF2 CLTA PEF1 PTMS OAT PPIC PHPT1 RPL13A MKI67 PSMC3 HNRNPA2B1 MTA2 RAB6C CPOX POLR1B CUL4B TEX10 KRR1 PRKDC MRPL37 LSM12 PRIM2 PGM2 PAK1IP1 MRPS23 PSMD3 CHD4 EIF3I MACROH2A1 NUDT16 BAZ1B WDR5 PITRM1 UTP11 EXOC5 DDX10 TXLNG ITPA GRHPR CKS1B NUCLEOLIN ABCF3 MIEN1 DNAJB11 HSPH1 SEC24D ADPRS EEF1E1 UBLCP1 DPH5 DNAJC2 RPAP3 LDHA GNA13 PSAT1 POLE4 LAMTOR2 KCTD12 TLE1 DHX37 ALDH9A1 DAZAP1 CSK LIN7C DDB1 ARCN1 CEP78 MRPL14 ZCCHC3 SPAG7 DBN1 ERO1A CA2 SON ADSS2 TJP2 S100A13 H1-4 RNF20 ALG6 STIP1 TNPO1 GLB1 CMPK1 FUNDC2 PIN1 ALDH3A2 TBCA SF3B5 COPS2 IFT25 BMS1 CDC42 BCCIP GEMIN4 PTBP1 SPTAN1 NPEPPS EIF2S1 KHSRP ATP6V1G1 AHCYL1 MRPS22 JPT1 DNAJC8 DCAF16 DDAH1 RNASEH2B HMOX1 SRSF7 STAM PPP6R3 RPS13 FARSB DLD ZRANB2 RPS12 TARS1 DSG2 SNX2 HNRNPA3 MATR3 HSPA9 MTMR1 POLR1D PTMA EXOC2 LMAN2 MFAP1 CSTF1 MRPL15 VARS1 CHMP4B NELFCD ACTR3 NUP107 WDR3 HINT2 PABPN1 ATIC CCT8 COA6 M6PR DNAJA2 ECPAS NUP160 MARCHF5 GNL3 CLPX HDGF RPL19 NECAP2 ARPC1A TOP2A FASN LDHB TOP2B SNRPD3 DBNL SLIRP CSNK2A2 TXNL1 RRS1 SEC23A MRPL50 OSGEP WDR82 LUC7L2 USP15 TMTC3 PTPN2 PNP ALKBH5 MXRA7 ADI1 ACAA2 VMA21 AP1M1 SNRPC TXNDC17 RMDN1 IPO5 GYS1 TPP1 NPM3 NKRF RPS17 MRPL53 LONP1 SMAP2 RNASEH2C PRKAR2A ATP5MF SPCS3 EXOSC8 GAPVD1 EIF4E GALNT2 GLA PSMA4 GBE1 VPS4B PFAS MAD1L1 NSFL1C PPP1R7 PSMB4 ADRM1 STAMBP EMC6 DNAAF5 DACH1 ACTR1A DNAJC9 MRPS10 CD2BP2 SERPINB6 PDCD6 RAB11B AHCY DDT VDAC2 LSM14A RPL13 AP2M1 RPS18 PDCD6IP MYBBP1A PLAA GEMIN5 CAP1 GLRX5 USP39 RBM12B DYNLT1 SET HBS1L NPLOC4 UBQLN1 EFTUD2 EIF2B4 YWHAE EIF3L LARP7 PRMT5 RAB3GAP2 DNAJC11 CLINT1 PRPF38B NPTN ADD1 AIP IDH3A PRDX4 PAPSS1 H4C1 EIF4G1 VAMP2 ALG5 IKBIP DNAJC7 RNF114 SMC4 IRF2BP2 UBE2I RAB1B ACADSB NDUFB9 PSMD13 NAA15 RPN2 NUP210 UBE2Q2 WBP11 CAB39 MAGED2 CBR1 CNOT11 RPS21 AUP1 MCM6 PEBP1 PYM1 UBFD1 H2AC20 SLC4A1AP ANP32E DERL1 SCRIB PPIG RPL14 CHCHD3 NUP214 HACL2 ACBD3 SART1 NIFK ANXA2 HNRNPU CUL1 CCDC86 THOC2 CBFB OBI1 SNX6 FANCD2 YARS2 HAX1 ACTB CYB5B STRBP YY2 RABL6 REXO2 GNB1 COXFA4 ADH5 TRIM28 NCAPH ATP6V1E1 LMNA PSMD10 CD99 ATP5PD RPL18 BCS1L TKT RBMX SLK MAGOH SLC25A13 COPS8 AP3S1 PARK7 PSMA2 ATP5PB CMTR1 FARSA RRBP1 PPP2R2A EXOSC10 SRSF10 FAF2 RBM25 HNRNPK PPFIA1 PSMD8 IMPA1 APTX RRP7A HK1 HNRNPA0 ATP6V1D MED15 PHAX AARS2 NDUFS8 UBE2T SEH1L HSPD1 AFG3L2 EHD1 H1-10 CIAO1 ELOB SCAF1 APRT RDX CBX1 RBBP5 TUBB2A PPT1 SRM SLC25A6 DPYSL5 AGPS ZNF768 RBM7 OPA1 THOC7 GTF2F2 UCHL3 RPF2 AIMP2 RBM39 WDR26 RRP15 NUP153 RANGAP1 PSMB2 NOP2 F8A2 STOML2 WDR12 ADK GCAT RRP9 COPA PES1 PFDN1 CFL2 RPE UBE2N TBCE DDX56 MED23 HSPA14 SLC25A11 BUB3 ERCC4 VPS26C FAM162A FAIM GSTM2 CDK12 MYO1B NCBP2 EXOSC5 SNRPA1 RPL17 RPL36AL MPST RPLP2 PRKCSH CCT3 NDUFAF2 GLS SWAP70 ZFR CPNE1 GINS3 SNAP23 SCRN1 PSMG3 C1orf52 ACAA1 CEBPZ MRPL58 MPHOSPH10 MOGS ENO1 GET3 CLPB HCCS WDR36 QTRT2 UNC45A MRPL47 CARS1 PDS5A ATP6V1H CRNKL1 HEXA LUC7L3 SYMPK MTMR14 MCM4 POGZ SNU13 MYO6 TRIR HNRNPAB ECHS1 PRPSAP2 ZC3H11A SPTBN1 GDI2 MAN1A1 EIF3F NUP43 FTO BPNT1 CLN6 RPL21 NDUFS3 CLUH EEF1D CCDC51 AQR SMAP1 LIMA1 IGF2R

Column: NIHMS1592411-supplement-1592411_SuppTable5.xlsx-Ext_Data_Fig_9h_-2-Unnamed_3
Genes (2002): DHX29 CHCHD3 NXF1 GEMIN4 PHF5A CWF19L1 ELAVL1 AK1 ACO2 EIF3L GTF2B PITPNB TRAFD1 CARM1 EIF2B3 AKAP12 AKR1A1 PDCD5 NAP1L4 WDR36 TAB1 VRK1 HNRNPU RBM22 ALDH9A1 IST1 CLPX FEN1 MRPL14 COPG2 RCN1 PPIL3 HNRNPH1 DPYSL2 EEF1D FAM50A NEMF DDX3X APIP PSMA2 SPIN1 GGCT MICOS13 EIF5A RANBP3 TLN1 VPS29 NUP54 XPO1 UGGT1 GRSF1 AIMP1 COPE PHC2 ST13 PAPSS1 ETFA WDR77 PDCD11 CEBPZ GCAT RPL4 ACADVL BAX SORD SSR4 SEC22B PGLS TUBB4B ADISSP ARFIP1 LAP3 ACTR3 WDR82 DYNC1LI1 ACAT2 PRIM2 AFP PGD UBE2Q2 ENSA PPA2 EIF3C CSTF2 ARMC6 DYNC1I2 ABCF1 DCTPP1 METAP1 SNRPA LRRC59 IGF2BP1 RPL7 STAM COX4I1 AP1M1 WDR5 GK MOCS2 GLE1 NARS1 ATP5ME YME1L1 RPS5 PSMD13 HAX1 CBX1 NCLN ARPC3 NCAPG ADAR SPCS2 THOC6 PPM1B GFPT1 FLOT1 EEA1 MSH6 CASP6 ANXA11 SRBD1 PIP4K2C AAMP PC ATRX IDH2 ME2 TATDN1 CD59 USP14 PTMA TRIP13 TRAPPC3 TCERG1 ALYREF NCBP2 SLC25A6 CKAP5 RRAS2 CS RNPEP TMEM109 CMAS NDUFA10 GNL1 TBC1D15 HNRNPH3 GNPDA1 BAZ1B CDKN2A ZNF768 RPS25 IK LARP7 CC2D1A RPS4X MAP1B ITIH2 XPO4 SPTBN1 GMPPB PRKACA ERGIC1 RAD23B RDX NDUFB10 COX6B1 RPL19 U2AF2 PAFAH1B1 FKBP3 SNX2 RBM12 BROX TPP1 TCP1 SUCLG2 CCDC86 MRPL47 DIPK2A MDH2 MRPL2 REXO2 CAST NOL7 CARS1 CNPY2 KHDRBS3 CRKL USP39 PCMT1 NAA15 PSMG4 COPS4 SDHB XPNPEP3 RPS19 TPRKB ARF3 CTBP1 NPTN MRPL1 RAN DBI FDPS PGM1 DYNLT1 LAMP1 BSG SUN1 TBCD PSMB1 CCDC12 PKM TMED10 PTGES2 SEPHS1 AP1B1 CTNNBL1 MRPL11 RRP8 ARPC5 SRP68 SF3A1 RBM5 GTF2F2 GFUS KPNA2 SUGP2 COPS2 FUBP1 THRAP3 ATIC FARSA RABL6 CHTF18 ATP5IF1 CLTB CYCS AGPS NUDC CSK SAFB RPL26 SAP18 TOMM40 LONP1 TMOD3 DBN1 NBN NOB1 SMCHD1 PSMD2 YWHAQ HSD17B4 NAE1 NUP155 DTYMK PRPF31 TIMCC RNF114 ARL6IP5 GLO1 GSTO1 PRKCSH XRN2 STRAP U2SURP LYAR DNAJC10 GAPDH AK2 EIF2B4 EHD4 FBL ALDH18A1 CLIC1 AKR7A2 WDR74 SERPINB6 PSMA3 UBLCP1 PTBP1 CPNE3 ERGIC2 KPNA6 TRMT10C EHD1 RPL7L1 QTRT1 NPLOC4 CLINT1 ATP6V0D1 AASDHPPT DDI2 ACTR1A RPL31 CDK1 MACROH2A1 DDX20 ACTN1 H2AZ2 IARS1 ISG20L2 LTA4H PSMD6 ZC3HAV1 TOMM22 SSRP1 L2HGDH ACOT7 DDAH1 NEFM LAMTOR2 ABCF2 RRS1 PHF6 CYFIP2 DNAJC2 PSIP1 ZCCHC3 DDX18 EEF2 SEC24A NDC80 MED16 BCL2L13 HDGF DDT COPZ1 API5 RAB3GAP2 RNMT RRAGC WDR1 TSC22D3 DEK NDUFS8 USF1 LIN28B PCK2 SKP1 FAF1 ATP5F1A AP2M1 TJP2 PTPN2 HSP90AA1 MCM3 PRKAR1A ANXA6 UHRF1 UBA3 TOP2A HACL2 RPL3 TIMM50 PPA1 PRPF19 UBE2I CCDC47 PSAP ATP6V1B2 HADHB RAB4A MTCH1 PRKAR2A EEF1A1 G6PD EPB41 RPL37 CCT6A HEXA FAM120A ADSL RPL21 NOLC1 C9orf78 POLR1B NDUFA11 ECHDC1 COMMD8 WDHD1 SAMHD1 RBMX GTF3C5 SPAG7 USP5 NOL8 SMARCA5 GMDS DDX50 MRPS18B VAT1 EXOSC2 TNPO1 PSMA6 BAK1 DERA POP1 ZFR DERL1 NUDT1 NAA25 KRI1 COPG1 TRA2B GLB1 SBNO1 PSMG1 CHMP4B PDIA4 PYGL ABCE1 EPS15L1 PARP2 HNRNPAB NASP QRICH1 EMD MOGS PAK4 RPLP0 ACOT13 GNG5 PNPO ADPRS SYMPK PPP2R2A GMPPA PRPF6 CNOT2 SNX9 PYGB NOL11 EMC2 EXOC6B ARL1 SLC25A24 RPS19BP1 RPL36 EIF5 TRA2A NUDT5 EIF4E MRPS9 TMA7 IPO4 FTSJ3 ATP6V1H CCT5 CA8 TUBA1B PSMD7 DTD1 NAP1L1 MRPL40 AHCYL1 AP2B1 CSE1L SEPTIN6 PPIF PRKCI HLA-C ARL8A HTATSF1 NUCB2 GINS4 IPO8 DNAJC3 VCL RTN1 FTO PPIL1 ADH5 CCT4 PSME3 NAT10 NFYC YEATS4 EXOSC10 SUB1 UBR7 CAT IPO11 SPCS3 SMARCC1 RPP25L SF3B1 GSTK1 TFRC DDX1 DSG2 OGA CGGBP1 TPX2 DHRS7 MTMR14 PITHD1 EMC3 DIABLO SLC3A2 ALG6 RINT1 TMPO C11orf58 SLC38A2 PPP3R1 MRTO4 IGF2BP2 CCDC51 PPIA GAPVD1 PDCD4 NDUFA9 UQCRC1 SNRNP200 PRRC1 NDUFA6 UPF2 LIG1 FUBP3 ALDH7A1 PPP2R1A NUP133 PRKAG1 TSNAX IDE RAB6C UPF3B HNRNPM ADNP GSTM3 HSPD1 VAMP2 HYOU1 PSMA1 NSF RPS15 HSPA4 PARP1 SMPD4 MTHFD1 EIF5B YWHAE THOP1 CPSF6 NCAPG2 PTGES3 HSP90AB1 RPL22 H1-2 ZNF326 DNAJC9 SEC61A1 EMG1 CCAR1 ADD1 COTL1 CPNE1 BLMH ADSS2 BAG6 UPF1 PPP5C ACTN4 MANF RAB9A PELO OTUB1 HDHD2 DYNLRB1 ADI1 CAPZA1 RPS3A AHSA1 COPS7B SERF2 HARS1 IFT25 TARDBP SCRN1 HAGH YARS2 SLC4A1AP PPIL4 AP2A2 TBCB SNX6 CAPRIN1 IGF2R GGPS1 UTP18 STX16 REEP5 SLC16A1 HYPK RPS6 MSH2 P4HA1 GBE1 HP1BP3 FAM162A GCLM YY2 MRPS35 CAPN1 SFXN1 BCCIP BUB3 TXNL1 RPL10A REPS1 TPP2 PMPCA CSNK1D AP1G1 LMAN2 SF1 PPP1R8 CKS1B STRBP BAG3 ARIH1 ERCC6L HDDC2 TWF2 RCC2 EIF2S2 PHAX PMPCB RPL5 HCCS RPSA KARS1 PICALM UFC1 RPS21 ALDOA NDUFA7 WDR75 DPF2 RGS10 SMARCB1 MT-ND4 TAGLN2 PRMT1 PGAM5 RBM42 TPI1 SYAP1 FH SMAP1 TAMM41 LRRC47 SBDS ARL3 GBF1 SRSF7 EIF2D UCK2 DHX30 RPL23 EDC4 TUFM FRG1 POFUT1 HADHA SMARCE1 DDOST LAMP2 NUP205 RPS3 MIF ANXA5 MT-CO2 ZC3HC1 LAMTOR3 CDC42 COPB2 CDC5L DARS1 SRSF11 UNC45A RPE CD99 PARK7 MRPS10 HINT2 PNN MCM6 HDLBP BRIX1 SLC25A13 THEM6 MFAP1 EXOSC3 HNRNPA2B1 PFN2 LZTFL1 EIF3I MAGOH RAC1 SLIRP CTSA EIF3E PSMC4 NOC2L SNX12 SRRT PLEC LRRC40 MRPL37 ALDH16A1 KPNA4 AARS1 CETN2 GYS1 HLTF DNAJC7 MTAP DLD GEMIN5 IPO7 DHX15 ATP6V1C1 NUP43 EIF2S3 CSRP2 PPIG DCXR GLS PDCD6IP DHX8 CNIH4 NECAP2 POLR2L NSUN2 ESYT1 RPRD1A NSA2 AFG3L2 CKAP2 WDR26 FUS PURA H2AX EIF3K RCC1 XPOT SPR NVL CNDP2 EPB41L3 TTC38 H1-4 ACLY PLRG1 OSBP SAAL1 NUDT21 RAB5C CIAO2B CYB5A PMM2 LLGL1 ZC3H11A DNAJC8 CLTA EEF1E1 MOB4 HGS PSMD4 PSMB4 PPP6R3 RFC1 CHAC2 HELLS ILF3 PRDX3 TTC1 SLC7A5 SRSF5 SRPK1 PPFIA1 RALY PPP2R5E FARSB RUVBL1 GMNN THOC3 PNP UFL1 KCTD12 NEK7 P4HB ATP5F1B EIF4A3 STAT1 GPKOW PPP1R2 NSFL1C HNRNPUL1 BZW1 VAPA SDHA PSMC3 AP3S1 RBM4 UBA6 PNPT1 DARS2 BCKDHA ATP5F1C NKRF POLR1A KHSRP MT-ND2 PDHA1 ANXA2 PHPT1 ERP29 PITRM1 IVD UBE2M PIN4 CMPK1 STAU1 NMT1 LSM2 COIL MRPS22 PCBP1 TWF1 MYBBP1A MCTS1 CRLF3 POLR2E DR1 EMC1 RAP1A IQGAP1 POP7 DNAJB11 SIN3A RPS16 TP53 EDC3 CYB5B NDUFB11 EIF4B NRBP1 RAB3GAP1 CHD4 RAB23 HSPA9 TFCP2 CLN5 GET3 TIAL1 RAB24 PPP1R12A SRSF4 PABPC4 BMS1 LARP1 ATP5PD RRP12 MRPS7 ORC6 PRPF40A CUL5 ZW10 NENF SNAP23 VPS53 SEPTIN11 SMAP2 HNRNPR DDX6 TUBG1 PPWD1 PDS5A ZC3H15 LIG3 PHB2 HMGN2 ATP6V0C RBM39 GINS3 SNRPC IBA57 SCP2 RSL1D1 HBS1L PFN1 RAB11B RPS7 EIF3B ELMOD2 PUF60 IMMT NUP160 RBM17 CSTF3 C1orf52 PFAS FLOT2 PSMC6 PDXK GNB1 COX5A OGDHL IPO5 GAR1 MIA3 TMEM65 PES1 NUMA1 SEC24D LIN7C ILF2 SART1 PDS5B SWAP70 AKR1B1 CTNND1 MRPS23 SLC25A5 AP3M1 CKB ATP2A2 EIF3A FXR2 ATXN10 MCCC2 AGL GID8 INPP5B RRP1B PFKM TMX1 DHRS4 NUP214 SRM TLE1 PPM1F HNRNPA3 PPP1CA AGK USP11 IDH3A USP9X ARHGDIA PRDX1 MACROH2A2 PRDX4 TBL3 SDAD1 AQR SCAF1 POU2F1 TMTC3 NOC4L SNRPD2 H1-3 DHX37 MOB1B DDX41 MYO6 ASNS EIF3H CUL3 CTNNA1 TRIM28 RPL34 PAPOLA SYNJ2BP SLK SNRPD3 MRPS17 CORO1C NUCKS1 ZWILCH RBM26 CNN3 LMNB2 RPL30 H3-4 SNRNP70 MOV10 DDX46 NUP62 NCBP1 SRSF6 TXNRD1 UTP15 DENR NT5DC1 G3BP1 IWS1 TSN NUP107 C1orf35 PAFAH1B2 SNRPA1 MAK16 OAT VTN MRPS26 NHP2 EZR HACL1 PRKDC RPLP1 PSMB7 TACC3 NHLRC2 PRPF4 PRTFDC1 OSGEP ACYP1 PEBP1 DCUN1D1 SLC27A4 VPS26A MATR3 FAIM ZRANB2 MRPS5 YARS1 KIFC1 MTREX DHX9 TALDO1 PHGDH ANP32A SYNCRIP MGST2 GMFB SND1 ATP5MC1 HDAC1 CISD2 RCN2 TBCA SUZ12 SERBP1 PDHB RPL18A POLD1 UQCR10 MSI2 VBP1 HNRNPC CLPP ACAA1 RALA SLC25A11 UGP2 YJU2 CHLSN PTER CNOT1 TP53RK ESD LARS1 MDN1 PPP1R7 DNAJA2 GRPEL1 STUB1 RAP1GDS1 XRCC5 ERCC4 PPIB CYP51A1 OGT NIPSNAP3A CAPZA2 CAD VDAC2 GNAI3 HK1 PCNA KIF2A STRN3 ACIN1 TMEM115 DDB1 SUPV3L1 LARS2 TOR1AIP2 UBXN1 CLN6 RBM25 SRI NPM3 HEATR3 GSTM2 FSCN1 PSMB3 SAR1A SNRNP40 DYNLL1 AHCY GNA14 GOPC MPHOSPH6 MDC1 UBA2 PPM1G SCFD1 ECHS1 DACH1 NUCLEOLIN YWHAZ TPM1 UBA52 RPA1 DBNL PSMB5 CALU EGLN1 PRRC2A MCM7 OBI1 KIF5B PCBD1 PRMT5 ATP5MG RPAP3 NCAPH BRD2 PFKL CDK4 CD2BP2 ALDH3A2 A2M CARHSP1 PTPN11 ATP6V1E1 DNAJC11 CTH SACM1L IRF2BP2 APEX1 SF3B5 DNM2 NUP50 TMEM33 CFL1 TCEA1 FKBP1A M6PR MRPL18 VDAC1 SSR1 MRPL12 DIS3 SUPT5H DCTN1 PEA15 RNF20 TIMM44 MRPL49 MTA2 DDX27 SNW1 MRPL23 RSU1 PTMS STAMBP ACADM SHMT1 GYG1 RNASEH2C COXFA4 MAP2K3 TOMM34 TRMT1 EXOC8 RPS28 UBE2S PPP2R5D NDUFAF2 GTF2I PGRMC2 CTPS2 CBFB FBLL1 ZCCHC17 CHD8 MAPRE1 MRPL9 MRPL53 SCAMP2 HAT1 KDM1A ADK VPS4A GPATCH4 SMNDC1 GHITM PGM2 NAPA SET LDHA CIRBP IDH3B STIP1 MRPS27 SEH1L DIAPH1 CPOX XPO7 ARPC4 DDX17 HMGB2 STXBP3 ATAD1 MRPL27 LDHB RARS1 PA2G4 LTF ACTB DNAJB1 ALDH1B1 PHB1 PNO1 NCKAP1 PRRC2C GPHN EXOSC6 CCDC124 ATP1A1 NAA50 UCHL1 TXLNG RPL6 CKAP4 GLOD4 EEF1B2 RRP15 SNRPB PPIC COPS6 MAP2K4 RWDD1 NDUFB9 RPS14 HSD17B12 ZC3H18 ORC4 NDUFS7 CLPB GLMN MYO1B CSNK2A2 CNOT10 POLD2 MPHOSPH10 CHAF1A RRM2 MRPS2 SMARCA4 IPO9 DPP3 STT3B MRPS31 FBXO5 ILKAP PSMD14 PLS1 CLTC MPI HSP90B1 ETF1 PGK1 COA3 EXOC5 ATXN2L FANCD2 USP15 RPA2 LUC7L3 UGDH XPO5 TBL1XR1 AIMP2 CSTB EIF3J CCT3 CHMP4A RPS24 ACOT1 SRSF9 HSPA8 PAK2 POLR3F PLK1 FHOD1 S100A13 TMED1 CACYBP NOP2 MXRA7 CDK11A PEPD ITPA ACTR2 RAB10 MLEC UBE2N RBBP7 RNF2 RPL24 TXNRD2 INA EPB41L2 LANCL1 EIF4G1 NUP93 RFC2 CHTOP DKC1 CTNNB1 FLNB ERI3 DHCR7 PRIM1 GATAD2B RRP7A RIOK2 MEPCE VPS35 DRG1 PDIA3 MRPL13 HSPB1 RPL12 UQCRB RPP25 C1QBP SUCLG1 RPL35 SMC2 RPL14 VPS26C COA6 ADRM1 RPS11 CDK5RAP3 WARS1 CRK NONO LRPPRC STX12 GNB1L RRBP1 H1-10 NUP88 SEPTIN7 RPL32 FUNDC2 DIMT1 HK2 POLR1D SMARCD1 POLR2G TFG PEX14 MIEN1 RBM10 CA2 SMC3 SLC1A5 SPECC1 SNX27 SSR3 CCNB1 ABCD3 SUMO2 YBX1 NFYB GPX1 EIF3F CAMK2D MARCHF5 SARNP POLE4 GART RAB1B TRMT5 RFC4 LIMA1 KRR1 RPL10 SRP14 DCTN2 SOD2 OXCT1 MPST SNAP29 ENAH PAK1IP1 ACBD3 DAZAP1 PFDN5 RBM7 KIF4A NANS SH3GLB1 PCNP USP10 GPR107 UBR4 WBP11 YTHDF2 SRP72 TUBB2A CAPN2 RAB1A G3BP2 MRPS16 DRAP1 BLVRB SARS2 PSMA5 SUPT6H SNF8 OPA1 PABPC1 GANAB CAPZB ATP5MF SF3B3 POLR1E H2AC20 PPIE PWP1 UBFD1 PRKRA NHERF1 NCAPD2 CBX5 EXOC2 OLA1 EWSR1 TSR1 HSPA4L RAD21 MAN1A1 DLAT PPT1 HMGCS1 RPLP2 CD81 RPS12 PSMD3 UBE2T DCAF16 ALKBH5 MBOAT7 CUL1 RPN2 PTRHD1 ATP2B4 DDX5 PSMD10 ASF1A SKIC8 SAE1 CNP LSM1 LCLAT1 EIF3M CRNKL1 PTCD3 LBR TOX4 RUVBL2 DCTN4 EIF2B1 NAMPT FAF2 RBM34 CFL2 NUFIP2 SMC4 RTN4 RAB14 SPTAN1 HINT1 GNL3 RPS18 NUB1 MTHFD1L RANBP2 EXOSC5 TOMM20 ASPH RBM15 THOC1 NPM1 MAP4K4 MYL6 SON MRPL44 PPP1CC GSTP1 DNAJA3 TACO1 ALG5 DUSP3 HNRNPL PFDN6 VMA21 UTP6 NDUFS3 MRPL22 HADH COPA PDCD2 MIX23 GNA13 EPRS1 VPS4B NUP37 TXNDC5 PSMD11 UBA1 PLAA SERPINH1 IMPDH1 ANXA1 SLC25A3 EP300 HMGB1 THUMPD1 DDX39B MDH1 TRMT112 NUP98 HSPA14 UQCRC2 PSMF1 DDX47 RRP9 BAG2 TMEM165 LMAN1 MYG1 ACADSB CAB39 UBE2D3 GOLM1 ACTL6A NNT ARFIP2 FBXO22 MRI1 IKBIP GMPS POLR1C RPL15 CEP78 PYCR1 XAB2 PTPN1 RRP1 SSBP1 HSPE1 HMOX2 AARS2 TKT RPA3 MRPL39 MT-ATP6 AIFM1 RAB7A MAP4 TPR HDAC2 TXN HPRT1 TPD52L2 SOAT1 RPL35A YTHDF3 NEK9 TMX2 SCAF4 IMPA1 MTCH2 ATP5F1D CUL2 CCT2 DNTTIP2 TRAP1 GORASP2 COASY C3 PGM3 PTK7 TTLL12 DBR1 TSFM CCDC6 SQSTM1 STT3A EDF1 ABCF3 SLC25A10 ANXA7 DHX36 EIF1 ARPC2 HM13 TTC4 ATP6V1D CDC45 AKAP8 MAD1L1 UBE2C DFFA RRM1 GOT1 ARF4 SEC63 FAU GRB2 ARPC1A SFPQ RPL7A LACTB2 AK3 SRPRB POLA1 GLUL VAMP3 RNH1 HSDL2 PNKP ARF5 NDUFS2 SH3BGRL CTTN GTPBP4 RPL36AL SNCA SUPT16H ENO1 PTPN23 PDCD6 COX7A2 HNRNPD DCUN1D5 VPS33B MAGED2 EED PLCG1 SUMO3 TBC1D13 HMBS PEF1 HNRNPUL2 DNAJC19 GRHPR HNRNPF MAT2B ECPAS PSMA4 GALNT2 RPS13 CCT7 MARCKS ATAD3A COMMD2 UBE2E2 MRPL48 TXLNA UBAP2L USO1 LRRFIP1 GSS MRPL50 NLN APMAP SPC25 CHORDC1 EMC7 NDUFS1 PDCL3 EFTUD2 RPF2 MAPKAPK2 DDX23 UCHL5 MAPK1 MTMR1 SNRPD1 LZIC MCM4 HSD17B10 RPS6KA3 POLE3 PSMC1 RSF1 AP3B1 IRGQ HMOX1 GNL2 DDX56 FASTKD4 VIM METAP2 LMNA DPYSL5 DPH5 ITGB1 DDX10 DAP3 MED20 CDK2 SUCLA2 NOP58 PREPL FKBP5 UCHL3 MYH10 LPCAT1 BPNT1 SF3A2 BCS1L EEF1G LUC7L2 GFM1 FASN ORC3 ATXN7L3B FXR1 GNAS CDC37 FIP1L1 TBCE CCT8 POLR2H APRT RO60 PSPC1 GSR HSD17B11 SRSF3 PSMD8 TXNDC9 SRSF1 PDIA6 ACAT1 RPS15A MRPL4 DAD1 HNRNPA1 CIAO1 THOC2 UBE2L3 GTPBP1 CDK12 RNASEH2B WDR6 SF3B2 TERF2IP EIF2S1 XRCC4 MCM2 RAD50 SCRIB TMEM43 SNRPB2 NUP153 SEC23A RPL8 TSLIG3B STMN1 MAT2A COPS8 ABHD14B PSMC2 RBBP4 YKT6 HSPH1 EIF3D GABPA NUDT16 IRS4 DNM1L PRPSAP2 HNRNPA0 GPI EXOC7 DDX42 PFDN4 CDC73 MKI67 XRCC6 NPEPPS POGZ KPNB1 FAH BCLAF1 LMNB1 ISYNA1 CSTF1 PSMD9 DDX21 SH3GL1 CTR9 H2BC21 CD9 PSMC5 IMPDH2 EML4 MED23 RPS23 RPS10 SMC1A NUP85 BDH2 FKBP10 EIF4A1 ACAA2 AUP1 EBNA1BP2 CUTA WDR12 PPID TFAM TPT1 GOT2 TM9SF2 PITPNA PFDN2 NME1 RBM12B LRPAP1 BRCC3 RPL13 PDLIM5 PSME1 DLST STOML2 TIMM13 HSPA5 TARS1 PSAT1 RPL17 NDUFV1 RPS9 CAP1 SF3A3 GDI2 ACTR1B FKBP8 CWC15 RPS8 DDX19A BTF3 MMAB TOP1 OCIAD1 NAA10 MRPL15 AAR2 HMGN1 PRPF8 GCDH PRP4K SHMT2 CAND1 SFSWAP AURKA SAMM50 NSDHL FERMT2 CCDC25 PFDN1 RHOG HNRNPK RPL13A RANGAP1 SEC13 PLS3 RPS27L MCM5 TPM3 WDR3 SIGMAR1 MED15 DOCK7 TST THOC7 RAB21 NUP210 PAICS NOMO2 CORO7 GLUD1 PSMG3 SUDS3 RAB13 SART3 MRPL10 TXNDC17 YWHAB AKAP8L CSDE1 POLR2B TMX3 PDLIM1 NRDC NUP188 GLA ETFB DCTN3 PPP1R14B UBQLN1 ARCN1 CUL4B SMC5 MTARC1 PSMB2 YWHAH VAPB MTDH VDAC3 PABPN1 ANP32E RPN1 CRYZ CPSF7 MRPL54 HCFC1 EXOSC4 AIP RAP2A APTX POLR3A DUT BCAP31 PRPF38B GPS1 ATP5PO ZMPSTE24 PPP2CB GLYR1 WDR18 SCPEP1 H1-0 TEX10 RPL18 NXN SRRM2 ZNF207 SMU1 SEC23IP PPAT CPSF3 PIN1 SNX17 ATP5PB RPL27A HMGN5 LSM14A RAE1 PRPS2 EXOSC8 RPS2 KTN1 MYH9 CHRAC1 EIF4H SNRPF EMC6 CDV3 GLRX5 USP7 UAP1 TOP2B FLNA RPL38 HEBP2 PPP3CA UBTF ZC3H14 NOP14 RAB35 RBBP5 SEC61B CALR NDUFS4 ATP6V1G1
